Paper: PMC11161590
Gene lists read by software from the paper's tables and supplementary files (Rummagene). Names were converted to human gene symbols, whatever the organism studied; row order is not kept.

Column: 41467_2024_49263_MOESM4_ESM.xlsx-Data_S2-Unnamed_1
Genes (1613): A4GNT, AAR2, ABCB9, ABCC10, ABCC5, ABCF3, ABHD15, ABHD2, ABHD5, ABI2, ABT1, ACAD10, ACAD8, ACCS, ACP6, ACSM6, ACSS2, ACTR1A, ADAM15, ADAM23, ADAMTS10, ADAMTS14, ADAMTS17, ADAMTS4, ADAMTSL5, ADAP2, ADAR, ADCY3, ADCY6, ADGRB1, ADGRG7, ADGRL4, ADK, ADPGK, AFG2B, AGAP1, AGMAT, AGO4, AIF1L, AKNAD1, AKR1C2, AKR1D1, ALG2, ALPK1, AMH, ANAPC5, ANAPC7, ANGPTL7, ANK3, ANKDD1B, ANKK1, ANKRD10, ANKRD23, ANKRD26, ANKRD31, ANKRD52, ANKRD54, ANKRD65, ANKS6, ANKUB1, ANO10, ANTXR1, AP3D1, AP3S2, AP4B1, AP5B1, APAF1, APH1A, APOD, APOL1, APOLD1, ARAP3, ARCN1, AREL1, ARHGAP21, ARHGEF2, ARID3B, ARID3C, ARID5A, ARL14EP, ARL17B, ARL2, ARL9, ARMC12, ARMC6, ARMC7, ARPC2, ARPC3, ARRDC2, ARSK, ASB18, ASCC3, ASIC3, ASPH, ASXL2, ASXL3, ATAD1, ATAD3C, ATF2, ATG2A, ATL1, ATOSB, ATP13A3, ATP1B3, ATP23, ATP2A1, ATP2A3, ATP2B2, ATP5MC3, ATP6V1E2, ATP7B, ATP8B3, ATXN2L, ATXN7L1, AUH, AUTS2, AVIL, AXIN1, AZGP1, B3GALNT2, B4GALNT4, BAIAP2L2, BAK1, BAZ1A, BAZ2A, BBOF1, BCKDHB, BCL2L1, BCL2L15, BCL3, BCL7C, BEST1, BET1L, BHMT2, BICD2, BKGD, BLMH, BLTP3A, BMF, BMP3, BMPR1A, BMPR1B, BNIP3L, BRCA1, BRD8, BRDT, BRICD5, BSDC1, BTBD7, BTN3A3, C12orf60, C16orf95, C17orf114, C18orf32, C1QTNF4, C20orf203, C21orf58, C3orf70, C5orf24, C5orf47, C6orf132, C9orf153, C9orf72, CA13, CABLES1, CACNA1D, CACUL1, CALCOCO1, CALHM5, CAPN14, CAPN15, CARD14, CARF, CAST, CASTOR2, CASZ1, CATSPERT, CATSPERZ, CBFA2T2, CBX5, CCDC117, CCDC146, CCDC148, CCDC163, CCDC171, CCDC200, CCDC61, CCDC81, CCDC92, CCM2, CCNL1, CCNL2, CCNT2, CCS, CD151, CD302, CD8A, CDAN1, CDC14B, CDC73, CDCA5, CDCA7, CDCP1, CDH20, CDH3, CDIPT, CDK11A, CDK11B, CDK12, CDK15, CDK3, CDKL3, CDKN2C, CDR2L, CEACAM1, CEACAM19, CELA2B, CELF1, CELSR2, CENATAC, CENPO, CENPS-CORT, CENPW, CEP135, CEP192, CERS4, CFAP119, CFAP276, CFAP299, CFTR, CHAF1A, CHKA, CHMP6, CHMP7, CHRAC1, CHRNA7, CHST8, CHST9, CIDEB, CILP2, CIP2A, CIT, CLDN6, CLEC19A, CLEC2L, CLIC3, CLIP1, CLIP4, CLK2, CLK3, CLN3, CLN6, CLOCK, CLSPN, CMKLR1, CMSS1, CMTR2, CNBD2, CNNM2, CNNM4, CNOT9, CNPY2, CNTROB, COBLL1, COG1, COG4, COG7, COIL, COL10A1, COL15A1, COL16A1, COL26A1, COL4A2, COL4A4, COL6A2, COL7A1, COQ5, CORO1B, CORO6, CPA6, CPAMD8, CPD, CPEB4, CPLANE2, CPLX1, CPNE1, CPSF4, CRABP2, CRAMP1, CREBBP, CREBRF, CRELD1, CRLF1, CRLF3, CRY1, CSF1, CSK, CSMD1, CSPG5, CSPP1, CTDNEP1, CTDSP1, CTDSP2, CTLA4, CTNNBIP1, CTNNBL1, CTSH, CTSK, CTSS, CTSW, CUEDC1, CUL3, CWC27, CXCL13, CXCL8, CYB5D1, CYB5R1, CYP1A1, CYP20A1, CYP2S1, CYSTM1, CYTH3, DAPK3, DARS1, DBN1, DCAF1, DCAF10, DCAF17, DCBLD2, DCD, DCPS, DCTN4, DCTN5, DDHD1, DDI2, DDIT4L, DDX51, DDX6, DEF6, DENND2A, DENND2C, DENND6B, DENR, DESI1, DHDH, DHRS11, DHX30, DHX32, DHX34, DHX36, DHX58, DIP2B, DLG1, DLGAP4, DLK1, DMAC2L, DMWD, DMXL1, DMXL2, DNAAF2, DNAAF9, DNAI3, DNAJB4, DNAJB5, DNAJC16, DNAJC27, DNAJC6, DNASE1, DNASE1L2, DNMT1, DNTTIP1, DNTTIP2, DOCK5, DPH6, DPM2, DPP3, DPP8, DRC1, DRG2, DSN1, DTX1, DTX2, DUS4L, DUSP10, DUSP18, DUSP5, DVL2, DVL3, DYM, DYNC1H1, DYNC1I2, DYNC2I1, E2F6, EBF3, EBPL, ECE2, ECI1, ECM1, EDC3, EDEM3, EEFSEC, EFCAB12, EFCAB5, EFEMP2, EGLN3, EHBP1, EHD1, EIF2B1, EIF4E3, ELP3, ELP5, EMG1, EML4, ENC1, ENTPD6, ENTREP2, EPB41, EPG5, EPS15, EPX, ERAP2, ERBB3, ERH, ERI1, ERI2, ERICH2, ERLN, ERRFI1, ESS2, ETV3, ETV4, EVI5, EXD1, EXOC3L2, EXOG, EXOSC1, EXOSC6, F11R, FAAP100, FADS1, FAHD1, FAM114A1, FAM117B, FAM167A, FAM174C, FAM180B, FAM181A, FAM184A, FAM186A, FAM193A, FAM193B, FAM219B, FAM222B, FAM228A, FAM86B1, FANCC, FARSA, FAT2, FBF1, FBRS, FBXL16, FBXL19, FBXW12, FEM1A, FER, FEZ2, FFAR4, FGD3, FGF10, FGF11, FGF5, FGFR4, FGL2, FHOD1, FIG4, FKBP5, FLT3, FMO1, FNDC3B, FOXG1, FOXJ1, FOXK1, FOXRED1, FSCN1, FSD1L, FSHR, FUBP3, GABBR2, GABRA2, GAK, GALNS, GALNT10, GALNT12, GALNT7, GALT, GAN, GARNL3, GATD1, GBA2, GCN1, GDF11, GFM2, GGA2, GHDC, GIMAP2, GIT1, GJB3, GK5, GLIPR2, GLT8D1, GMDS, GMEB2, GML, GMPPB, GNE, GNMT, GNPAT, GOLGA2, GOLGA6L9, GOLM1, GON4L, GORASP1, GOSR1, GPC1, GPD1, GPR135, GPR137, GPR26, GPR35, GPRC5B, GRID2IP, GRK6, GRWD1, GSR, GSTM1, GSTM2, GTF2A1L, GTF2H1, GTF2IRD1, GTF2IRD2, H2BC15, H2BC4, HABP4, HAPLN4, HCRTR1, HDAC3, HDAC4, HDAC7, HELLS, HESX1, HEXD, HEY2, HFE, HIGD1B, HIGD1C, HIKESHI, HIVEP2, HK3, HLX, HMBS, HMG20B, HNRNPA1, HNRNPA1L2, HPD, HPR, HPS1, HPS6, HSD17B1, HSD17B12, HSD17B3, HSD17B6, HSD17B8, HSD3B7, HSPA12A, HSPB7, HSPBAP1, HTR1E, IARS2, IBA57, ICAM2, ID4, IER2, IFNGR2, IFT20, IFT22, IFT38, IFT56, IGF1R, IGF2BP2, IGHMBP2, IKBIP, IKZF4, IL10RB, IL11RA, IL12RB1, IL17RB, IL17RC, IL17RD, IL17RE, IL23A, IL27RA, IMMP1L, IMMP2L, INCA1, INCENP, INO80E, INPP5B, IP6K2, IQCK, IREB2, ISY1-RAB43, ISYNA1, ITCH, ITGA4, ITGA5, ITGB1, ITPR3, JAK3, JAM3, JAZF1, JHY, JMJD8, JPT2, JTB, KANSL1, KANSL3, KAT2A, KBTBD8, KCNAB1, KCNIP2, KCNK6, KCNK7, KCNT2, KCTD1, KCTD13, KCTD16, KCTD20, KCTD5, KDM1A, KDM2A, KDM2B, KDM7A, KHDRBS1, KIAA0319, KIAA0825, KIFAP3, KLHDC10, KLHL12, KLHL26, KLK14, KRAS, KRI1, KRT19, KRT31, L3MBTL3, LDB2, LDLR, LEAP2, LEO1, LGALS1, LGR4, LHFPL4, LIFR, LIMD1, LIN7B, LINC02210-CRHR1, LIPT1, LKAAEAR1, LMNA, LMTK1, LNPEP, LNX2, LOC400499, LOC728743, LPA, LPAR2, LPIN3, LRMDA, LRP1, LRP5, LRPPRC, LRRC2, LRRC25, LRRC37A, LRRC8A, LRRC8B, LTBP3, LYG1, LYG2, LYRM9, LYSMD4, LZTS2, MADD, MAGOH, MAJIN, MAML1, MAP2K5, MAP3K14, MAP3K7CL, MAP3K9, MAP4, MAP4K2, MAP4K5, MAPK12, MAPK14, MAPK8IP2, MAPKAPK5, MAPKBP1, MARCHF1, MARCHF10, MARCHF9, MARCKSL1, MARK2, MARK3, MAST3, MAX, MBD5, MCAM, MCC, MCF2L2, MCOLN3, MCRS1, MDFIC, MDGA1, MDM4, MECR, MED13, MED23, MED25, MED28, MEF2D, MEIOC, METTL13, METTL15, METTL25B, METTL5, MFSD12, MGA, MGARP, MGST2, MGST3, MICALL1, MIER3, MIIP, MINK1, MITD1, MITF, MKNK2, MKRN2OS, MKS1, MLX, MLYCD, MMAB, MMACHC, MMD, MMP17, MMS19, MMS22L, MNMIP1, MOB3A, MOB4, MOCS1, MON1B, MORN1, MOV10L1, MPI, MPLKIP, MPV17L2, MRAP2, MRAS, MRGPRF, MRM1, MRPL24, MRPL28, MRPL30, MRPL43, MRPL46, MRPS15, MRPS18A, MSI2, MSRB1, MSRB2, MST1, MSTO1, MTA3, MTARC1, MTCH2, MTCL2, MTIF3, MTMR14, MTOR, MTRF1L, MTRFR, MTRR, MUS81, MVB12A, MXD3, MYH10, MYH15, MYL3, MYO18A, MYO19, MYOCOS, MYOF, MYPN, NAA16, NAA25, NAALAD2, NAALADL2, NACAD, NADK, NAGA, NAGLU, NAIF1, NAMPT, NAPRT, NARS2, NASP, NAT14, NAT16, NBEAL1, NBPF1, NBPF12, NBPF19, NCAN, NCAPD3, NCAPG2, NCLN, NCOA2, NCOA6, NCOR1, NDFIP2, NDRG3, NDUFA6, NDUFS2, NEBL, NEK4, NELL1, NENF, NES, NFE2L3, NFIC, NFYA, NHSL3, NINL, NIT1, NKAIN4, NKG7, NKIRAS2, NLRC3, NLRX1, NNMT, NOD2, NOL11, NOL12, NOL8, NOMO1, NOP58, NOS1AP, NOTCH2, NOXO1, NPC1, NPC2, NPIPA1, NPIPA5, NPIPB11, NPIPB12, NPIPB13, NPIPB15, NPIPB6, NPIPB7, NPIPB9, NPRL3, NR2E3, NR3C1, NR4A1, NR4A2, NR6A1, NREP, NRIP2, NSF, NSRP1, NSUN4, NT5C2, NTM, NUDCD3, NUDT18, NUDT2, NUP210, NUP54, NVL, NXF1, OAS3, OBI1, OBSL1, OCEL1, OCIAD2, ODAD4, ODF2, OGA, OGFOD3, OGN, OIP5, OLA1, ONECUT1, OPA3, OR3A3, ORAI3, OS9, OSBP2, OTUD7A, OXSM, OXTR, P2RX4, P2RX7, P2RY11, P3H4, P3R3URF-PIK3R3, PACC1, PAIP2, PAM, PAN2, PANK2, PAPOLA, PARP12, PARP3, PATE2, PAWR, PAX8, PBLD, PBRM1, PC, PCARE, PCBP4, PCCB, PCDH1, PCDHB7, PCDHB9, PCGF5, PCNX1, PCNX3, PDE6D, PDGFC, PDIK1L, PDXDC1, PDYN, PDZRN4, PEPD, PER1, PES1, PFN4, PGD, PGPEP1, PGPEP1L, PGS1, PHC3, PHETA1, PHF1, PHF2, PHF21A, PHF23, PHF7, PHIP, PHLDB1, PHOSPHO2, PHRF1, PHTF1, PHYHD1, PI4K2A, PIGC, PIGF, PIGH, PIGL, PIGO, PIGQ, PIGU, PIGV, PIK3C2A, PIK3C3, PIP5K1A, PKM, PKN3, PLA2G4C, PLA2G6, PLA2R1, PLAGL2, PLBD2, PLCB3, PLCG1, PLEKHA5, PLEKHD1, PLEKHH3, PLGLB1, PLN, PLOD3, PLPP3, PM20D1, PMEPA1, PML, PNMA8A, PNN, PNPLA6, PNPLA8, POFUT3, POLE, POLR1B, POLR1C, POLR1F, POLR1G, POM121C, POMC, POMP, POMZP3, POP5, POPDC1, POR, POU2F1, POU6F2, PPARG, PPARGC1B, PPEF2, PPFIBP1, PPIL1, PPM1A, PPM1K, PPOX, PPP1R13L, PPP1R14B, PPP1R15B, PPP2CA, PPP2R2A, PPP2R3A, PPP5C, PPP6R2, PPRC1, PPTC7, PRELID3A, PRELP, PRIM1, PRKACB, PRKAG2, PRKG1, PRMT2, PROB1, PROCR, PRPF4, PRPH, PRPSAP1, PRRG2, PRUNE2, PSD4, PSMB2, PSMC3IP, PSMD2, PSMD5, PSME3, PSMG2, PSTPIP2, PTCH1, PTGFR, PTP4A1, PTP4A2, PTP4A3, PTPN12, PTPRA, PTPRJ, PTPRM, PUM2, PURG, PVR, PXN, PYCR3, PYDC1, PYM1, PYY, QARS1, QSER1, R3HCC1L, RAB11FIP1, RAB15, RAB1B, RAB21, RAB3IL1, RABL2A, RAD21L1, RAD9B, RAF1, RAI1, RALGPS1, RANBP10, RANBP17, RANGAP1, RANGRF, RAP1GDS1, RAPH1, RASGRF1, RASGRP2, RBBP4, RBBP6, RBCK1, RBL1, RBM14-RBM4, RBM15, RBM19, RBM39, RBM4, RBM48, RBP4, RBP5, RBX1, RC3H1, RCC1L, RCE1, RECK, REEP3, RELB, RER1, RETREG3, REV1, REV3L, REXO1, REXO5, RFNG, RFX5, RGS12, RGS19, RHOBTB1, RHOF, RHOT1, RHOT2, RIC8A, RIC8B, RILPL1, RIN1, RING1, RIOK1, RIOK3, RIT1, RMC1, RMDN1, RMI2, RND3, RNF10, RNF123, RNF130, RNF168, RNF213, RNF214, RNF217, RNF227, RNF34, RNF38, RNF4, RNPS1, RORA, RPL18A, RPL7L1, RPN1, RPP25L, RPP30, RPRD2, RPRML, RPS2, RPS6KC1, RPTOR, RRN3, RRP12, RSBN1L, RSL24D1, RSPH10B2, RSPO3, RSRC1, RSRC2, RTKN2, RTL1, RTN4RL1, RUSC2, RUSF1, RXRA, RXRB, RYR1, SAMD10, SAMD8, SANBR, SARNP, SART1, SAXO2, SAXO4, SBNO2, SCARF1, SCD, SCPEP1, SDCBP2, SDHB, SEC14L1, SEMA3F, SEMA4C, SEMA4G, SEMA6C, SENP1, SERINC2, SERPINC1, SERPINF2, SETD2, SETDB1, SETDB2, SFPQ, SGPP1, SH2B1, SH2B2, SH2B3, SH3BGRL2, SH3BP2, SH3GLB1, SHISAL2B, SIGLEC7, SIGLEC9, SIGMAR1, SIN3A, SIRT5, SIRT6, SKI, SKOR1, SLC11A1, SLC17A5, SLC19A3, SLC20A1, SLC23A2, SLC25A12, SLC25A23, SLC25A26, SLC25A35, SLC25A37, SLC25A39, SLC25A45, SLC26A11, SLC26A9, SLC27A4, SLC29A4, SLC2A10, SLC2A4, SLC2A4RG, SLC2A8, SLC33A1, SLC35C1, SLC35E2B, SLC36A1, SLC37A4, SLC38A6, SLC39A8, SLC41A1, SLC44A1, SLC45A1, SLC46A3, SLC49A3, SLC4A1, SLC4A8, SLC50A1, SLC51A, SLC5A8, SLC68A1, SLC6A20, SLC75A1, SLC7A6OS, SLC9C2, SLX4IP, SMARCAD1, SMCHD1, SMG6, SMPD3, SMTNL2, SMU1, SMUG1, SNAPC3, SND1, SNRNP200, SNRNP70, SNX1, SNX27, SON, SORD, SOX12, SOX8, SPAAR, SPAG7, SPATA24, SPATA3, SPATA9, SPDYA, SPG7, SPI1, SPINDOC, SPON1, SPON2, SPRED3, SPTBN5, SPTLC1, SRCAP, SRD5A3, SREK1, SRP54, SRPK1, SRPRA, SRRD, SRSF1, SRSF5, SRSF6, SSB, SSBP4, SSC5D, SSH2, SSR3, SSTR2, SSX2IP, ST6GALNAC4, ST7L, ST8SIA5, STAB1, STAC3, STAG1, STAP2, STARD7, STARD9, STAT5A, STAT5B, STK33, STK36, STK40, STON1-GTF2A1L, STPG4, STRIP1, STX10, STX2, STXBP1, STXBP5, STYXL2, SULT1A3, SUPT6H, SUSD6, SVOPL, SWAP70, SYMPK, SYN2, SYNDIG1, SYNGR1, SYNM, SYT11, SYT2, SYT6, SYTL2, SYVN1, SZRD1, TACR1, TAF11, TAF13, TAF1A, TAFA5, TAGLN, TAL1, TAMALIN, TAMM41, TANGO6, TANK, TAOK2, TAP1, TAPBP, TARS2, TBC1D13, TBC1D24, TBCEL, TBL3, TCAIM, TCEA3, TCF24, TCF7L2, TCFL5, TCTN2, TCTN3, TDRD3, TEKTIP1, TELO2, TEN1, TEX10, TEX15, TEX2, TFG, TGFBR1, THRAP3, THSD7B, TICAM1, TIGD7, TIPARP, TIPRL, TLCD2, TLK1, TLNRD1, TM6SF1, TM7SF2, TM9SF4, TMBIM1, TMBIM6, TMC5, TMED4, TMED5, TMEM101, TMEM106A, TMEM116, TMEM126A, TMEM132B, TMEM132C, TMEM158, TMEM161A, TMEM163, TMEM179B, TMEM186, TMEM214, TMEM219, TMEM234, TMEM63B, TMEM81, TMEM87B, TMEM98, TMEM9B, TMOD3, TMPRSS9, TMX4, TNFAIP8, TNFSF13B, TNIK, TNK1, TNK2, TNNC2, TNRC6B, TOB2, TOP1MT, TOR2A, TP53BP2, TPH2, TPM2, TPM3, TPX2, TRA2A, TRAF3, TRAF7, TRAK1, TRAP1, TRAPPC5, TRIB3, TRIM32, TRIM38, TRIM66, TRIM73, TRMT61A, TRMT61B, TRPC4AP, TRPV2, TSEN2, TSGA10, TSNARE1, TSNAXIP1, TSPAN4, TSPAN9, TSR3, TTC12, TTC23, TTC9C, TTF1, TTL, TTLL3, TTLL9, TUBG2, TUSC3, TWF2, TWNK, TXLNA, TXNDC11, TXNDC9, UBA3, UBA52, UBE2D3, UBE2O, UBFD1, UBIAD1, UBN2, UBTD2, UBXN4, UBXN6, UBXN7, UGGT2, UNC5CL, UNC79, UNKL, UQCC5, UQCRH, USF1, USH1C, USP3, USP30, USP37, USP42, USP47, USP53, UTP6, UVSSA, VANGL2, VAT1, VDAC2, VEZF1, VGLL4, VILL, VPS18, VPS26B, VPS39, VPS45, VPS51, VPS52, VRK2, VTA1, VWA5B2, WARS1, WBP2, WBP2NL, WDR20, WDR48, WDR6, WDR77, WDR91, WHAMM, WIPF1, WNT8A, WNT9A, WSCD1, WWP2, XPA, XPO5, XRN2, YARS2, YEATS4, YIPF7, YTHDC2, YWHAG, ZBTB1, ZBTB20, ZBTB25, ZBTB38, ZBTB47, ZBTB7A, ZC3H11A, ZC3H14, ZCCHC24, ZCCHC3, ZDHHC12, ZDHHC3, ZFP2, ZFPL1, ZMIZ2, ZMYM4, ZMYM6, ZNF10, ZNF12, ZNF142, ZNF143, ZNF181, ZNF200, ZNF226, ZNF232, ZNF233, ZNF263, ZNF318, ZNF322, ZNF337, ZNF35, ZNF354A, ZNF354B, ZNF385C, ZNF436, ZNF454, ZNF484, ZNF500, ZNF502, ZNF507, ZNF512, ZNF512B, ZNF513, ZNF514, ZNF516, ZNF521, ZNF536, ZNF562, ZNF572, ZNF589, ZNF624, ZNF641, ZNF654, ZNF655, ZNF678, ZNF689, ZNF699, ZNF75A, ZNF76, ZNF782, ZNF785, ZNF79, ZNF791, ZNF846, ZNF879, ZNF891, ZNF93, ZRANB3, ZSCAN12, ZSCAN25, ZSCAN32, ZSWIM9
